Paper: PMC9586935
Source: Rummagene, which extracts columns of genes from supplementary tables. Genes are given as human symbols even where the study used another organism, and not in the table's order.

Column: 41419_2022_5331_MOESM1_ESM.docx-0-Gene
Caption: (hCB)-isolated CD34+ cells or MNCs to differentiate and enucleate toward erythrocytes in vitro (Fig. **S1A**)  supplementary imformation
Genes (16): RND2 CDKN2D LMO2 MCL1 MYB GAPDH SMARCD2 BCL2 CD36 KLF1 GYPA ICAM4 HPRT1 GATA1 TFRC SCN2A
